Paper: PMC10104878 (part 57 of 99)
Source: Rummagene, which extracts columns of genes from supplementary tables. Genes are given as human symbols even where the study used another organism, and not in the table's order.

Column: 41419_2023_5788_MOESM3_ESM.txt--Unnamed_294
Caption: on five independent GBM expression datasets for all the human TFs [33] (Supplementary Table **S2**)  Supplementary Table S2
Genes (444): PLA2G6 GRP GHRHR ILF3 AGXT KLHL14 NTN3 SLC35A2 KRT5 MARCKS CLCN7 NANOS3 CLDN7 GCNT2 SPINK2 SREK1IP1 EEF2 RBP1 QSER1 ITGB2 MTMR12 XPC FRYL BTBD2 ATRN CPT1A UPP1 SPPL2A TOP3A TMC5 FPR2 OAZ2 LAMC2 SLC2A4 RNF39 ZNF236 STAT5B NUP188 PSMC3 OR2J3 SLC39A8 MFAP2 ZSWIM8 NIPA1 TNFRSF13B NYX VGLL1 IL17F ZBTB6 ANKRD39 PRX MRPL51 SIAH1 PCSK1N RPAP1 GID8 ODF4 PRDX4 ENPP1 TIMM50 HOXC8 CFAP20 RPLP1 TRIP6 CS SSTR1 FKRP TLE1 LHX3 ZNF571 DMWD SUN2 TNFSF8 TEX10 C10orf62 KIF3B TUT4 MILR1 KCNC2 SIRT1 MRPS11 JARID2 SNAP25 ZSCAN16 OGFOD3 ZNF717 LMNA CLDN9 B4GALNT3 GAS2L2 APOBEC2 CEP41 FSCN3 RPL23 PPP2R5B ADRA1B EDEM2 CST2 RBFOX2 FBXO11 SLC43A1 PRP4K MAPK8IP3 DYNC2LI1 PAM SPOPL ARK2C MRPL38 PTPN2 ZNF148 BCDIN3D ADAM8 SSX1 KCNH5 ADAMTS18 FYB1 DRD5 ITGA2B B4GALT2 NOG CDH15 OVGP1 RFC2 TIRAP ZBTB33 SUPT4H1 TRIM31 GIMAP4 ZDHHC24 CDH16 UTP15 KRT1 CDC14A OXER1 PPP1R3A CTNND1 USP3 UBE2A APOC3 RABGGTB KANK2 SPRN PALLD BANF2 ALDH3B1 DFFA DOK4 IGFN1 TAAR2 CYP4F22 DNAJC28 NRP2 MAN2B1 PFN1 TH MC4R BSCL2 PRKAB1 CD74 TMEM35A ETF1 VMA22 ZNF468 CCAR1 GH2 TGFB1 TSPYL2 UPK3A RIPK3 TMEM63A ZNF462 C2CD2L LEAP2 BTF3L4 SPRED2 RABGEF1 DRD4 PGLYRP1 SORBS1 TEKTL1 GNAQ FMOD SNCAIP TSPAN3 IL22RA1 ZC3HAV1 ZMYM6 MED27 ZFY HSPA8 FNDC5 SLC34A3 PARD6G EEF1A1 TTC3 WDR33 CASD1 LIN9 ZZEF1 MASP2 ELL DNAJC10 ABCG5 ABCA2 PRG2 STAR KCTD20 ADAM12 GPR65 RP9 UPK3B ZNF606 CALCOCO1 ENTPD3 BCL2A1 SLC13A2 PLSCR3 LDB3 SYTL4 LRP3 COL4A2 SERTAD3 IL2RA CD79B FOXO3 NSL1 TES GPR27 CLDN19 MMP16 ZSCAN10 MYL2 MEF2A NAA16 KLC3 GSR ZBTB7B IPO5 MYBPC2 TBL1X SSTR2 VENTX TCF3 ARMCX3 SLC5A10 TMPRSS5 FKBP14 FCHSD1 GABRA1 DUSP8 PRR14 SERPINB9 SMIM3 TMEM43 GPR15LG ARFGEF3 DLGAP4 PYM1 VPS45 FRMD1 HS2ST1 KSR1 HDIP1 GJA8 RAF1 SCAMP1 SUV39H2 TEX11 SPN HCAR1 LYPD3 RAB11FIP2 FCER2 RHBG IL11 HCRTR1 SNTA1 TGM3 ERMN TMEM161A VWA7 RUNX2 TP73 MCC GOLPH3L PRPF38B SLC27A2 WBP2 PSD2 SPTBN1 NARS2 ORC4 IMPACT RASA3 STIL S100PBP ZAP70 NCOR2 KCNK1 B4GALT6 CCL21 TPSG1 PCDH15 SH3BP5 SLC25A27 MAD2L1BP FSCN1 LILRB3 SIN3B WDR93 PHF3 RCE1 FBRS CAPG BAG5 TSHB CAPRIN1 SOCS3 SLC11A1 AKR1C4 BRD7 CLK3 KANSL2 MYLK3 ZNF280C FKBP6 RRP12 PAX5 PRKCA RBPJL WDR45B FAIM MED29 DIPK2B ATP1A3 KLK8 ARFGEF2 SEC61A2 EYA4 FOXA2 KLK3 LY6G6D MECOM CDCA7 RTN4R GRIA2 BEST2 C17orf75 ANKRD16 CHRNA4 SMPD1 ADAM22 AMBN HDGFL3 PBOV1 TWIST1 SGTA CLC LUZP2 MBOAT1 GMEB1 GRM4 ZNF692 TMBIM6 GGTLC2 CCDC146 POU3F4 MED1 SOCS7 PCDHA5 RPL5 WDR5 PTAFR KLK1 ATP6V0E1 LYZ CHST15 TIA1 SH2D1A PHF6 FN1 CAV3 WASHC4 MLKL CYP2C18 OR10C1 TMUB1 SLC22A7 LEFTY1 PSME4 SAP30 C1QBP SNX1 CDH12 PGPEP1 ATP2A1 TGM4 POGK TOPBP1 BRSK2 MDGA1 NOS1 GPR107 KRT33B UTP23 ARF3 TLCD3B CD63 CHD9 HIC2 UBE2G1 WASL LARGE2 TAOK2 DNMT3B CCL1 MAP2K7 RANBP1 PDS5A LRRC8E DRD3 NRIP1 C8orf74 PTGER3 TPT1 FAXC KLHL20 NUAK1 SRSF7 TXNDC16 CD244 FLII ZFP36L2 EIF4ENIF1 ZNF623 SLC1A1 MAP3K10 CLEC4M EMD MAP2K3 PAQR8 PDHA1 RGS9 B3GNT4

Column: 41419_2023_5788_MOESM3_ESM.txt--Unnamed_295
Caption: on five independent GBM expression datasets for all the human TFs [33] (Supplementary Table **S2**)  Supplementary Table S2
Genes (445): LCE1E INTS12 IL9 CD19 ZCCHC14 BCL2L1 MPHOSPH8 PCF11 FOXO4 RALGPS1 HCRTR2 FTCD ZC3H12B HMX1 ZNF34 STXBP1 CD79A CTSS KIF3C RPF2 CLDND2 FRMPD1 TNK1 ARSB CTTNBP2NL MBD5 RRN3 NR2C1 RFC2 SPTBN5 DOP1B ARSD RABGAP1L CCT2 CD300LG SLC45A2 SUCLG2 NECTIN1 CLEC1B MFGE8 CAPN11 SAT1 TSKS P2RX1 LILRA1 GRIN1 MCOLN1 CRTAC1 CWC27 ARHGAP12 THRB PAK1 ATP2A2 SPATA46 RARG COL5A1 ATXN7L2 RNF5 SMCP MPIG6B RPS19 TEX12 ING4 CD320 PDLIM5 EHBP1L1 TPSAB1 DROSHA ZFAND1 AMELY SBNO2 SPAG11A ING3 EMC2 PCBP2 ISCA1 TRIP10 WDR74 TUBA4B GHRHR BIK ACSM1 YIF1B KLK14 SYT15 CADM2 KRT33A ARF3 NR6A1 KCNH1 FOXP3 ASCL1 BRI3 ADCY1 RBM7 PEG10 DHX34 CAND1 CARMIL1 CFAP299 ZSWIM5 KLHL22 BCHE ZSCAN16 TMEM190 EPPIN SERTAD1 AP3B2 COL4A3 EHMT2 TFAM SPAG1 NMUR1 SMAD1 FMOD CER1 SLC30A6 HNRNPH2 HMGCS2 TMC2 GCG PPT2 TACSTD2 SPATC1 EXOC6 PARP16 ARFGAP2 OR2S2 TECTA GRB7 OMG SEC61G KDELR1 TAOK2 ZBP1 ZNF593 SNAPC2 C3 KRT12 NKX1-1 DMXL1 BRIP1 KCNC3 STX5 AMZ1 TNKS2 SPATA32 SPAG9 SNTB2 MTSS1 BBC3 U2AF1L4 H2AJ MIB1 SRBD1 TAF2 TMPO FBXO46 TNFRSF13B MICAL2 OPN5 SEZ6 CCNT2 FBXO7 PCDHB1 TNFRSF13C BTG1 NTF3 SLC1A4 IGF2R LAD1 PI4KB GALNT5 CYP2B6 PDCD2 SAG FBXO11 CYP2E1 CD2AP SLC12A5 GDA ZNF467 SPIN1 CDC20B GHITM ILF3 ANGPTL7 MAPT DNER LAPTM5 WDCP SAGE1 GRP WASL CCDC87 SPTBN4 BMP10 DYRK1B LRSAM1 SBK1 HTR1F CGA ZBTB24 SLC22A14 MYORG MAN2B1 DUX1 MIB2 PRM1 ZNF189 NAP1L4 TMEM121B ACE NEUROG2 LUM SPNS1 FBXO32 CAPN7 UCN RAB33A ZNF460 YWHAH WDR62 EXOC3L2 SLC25A47 FOXN4 PLCL2 YEATS2 AGMAT TYK2 CD151 ACAT1 CRYBA1 SOX10 COL11A2 CORIN ADCY9 COL6A1 ZNF208 PLIN1 MTREX ARTN CDH5 TMEM176A SUGP2 KDM2B CHRNB3 PRRC2A ABCA1 RPL12 CAPN10 ZBED3 TTC4 SPOUT1 PHF12 CYP17A1 GPR27 MB PBDC1 KDF1 SLC25A11 LRRN2 KRT6B AP1M2 PLOD3 IL1RAP ATP11C MLYCD SLC19A1 LIN7B SUSD2 RBFOX2 RBPJL RGS2 PLCB4 RNPEPL1 MOB1A PGLYRP4 NAMPT PTCD3 GABRA2 PRAMEF12 NCOA3 LETMD1 RBM47 BMP2 SPDEF TCF7L1 PSMA3 URI1 RASL11B DGKB CR2 TOP1 CCL22 GREM1 MAP2 NRG1 CA12 METTL26 SACK1A CDK5RAP2 TGFBRAP1 FRAT1 PLCZ1 GLYR1 TGFB1 IFITM3 TIGD3 ZFX SUV39H2 VDR ASIP CSPP1 MALL LY9 RBBP6 ACAP1 OBSL1 TNFRSF10B SPMAP2 CPT2 MLLT3 MGA GLCCI1 NSG2 HSP90B1 FFAR2 RPLP2 PRDM9 RAD52 PLA2G15 ASAH2B GBGT1 TGFB1I1 RPS2 UPK1A NUDC ZNF146 TMEM116 CD160 RBM4B WFDC9 FUT7 GULP1 FZD1 GRAP KCNQ4 RHOBTB3 SPOCD1 FGF5 LRRC3 RERE ARL8B POLR2E DUSP26 ENTPD3 NEMP1 DNAH3 CLCA1 OSGEP TLE3 DUSP7 NFATC4 CSTF3 GFRA1 AGRP NFYB ZNF787 FAM151A TAFA2 TIMP2 YOD1 GSTA4 MSH6 MN1 HEATR1 LRTM1 PSENEN DONSON ADRA1A MIS18BP1 FBXL6 CYP1B1 SNCA CSNK1A1 ARID2 OTUD4 COPS8 PCSK2 JRK CARD10 DPF2 SLC25A42 ATP2A3 HDGFL3 TRPC5 DDO CABYR SDR39U1 EFCAB7 GTSF1L IL17A UBE2J1 PBOV1 SLC7A7 MAGEH1 TUBG1 CDK15 CASQ2 SRM FPR3 CRLF3 SUFU SERPINB3 PIP5K1A THAP1 GTF2IRD1 SPATA25 P3H1 WNK3 RTKN AGXT SLCO5A1 TMEM259 MANEAL RFC4 NAA16 HSPA5 SPOCK1 LSMEM2 SHQ1 DGKE ZNF142 IL5RA WAC CACNA1A CARNS1 RECQL4 LRRC20 CDC23 TCF12 MGP MAP2K7 KANSL2

Column: 41419_2023_5788_MOESM3_ESM.txt--Unnamed_296
Caption: on five independent GBM expression datasets for all the human TFs [33] (Supplementary Table **S2**)  Supplementary Table S2
Genes (435): FGL1 CEP112 CAPRIN1 ARVCF CLCN7 PYGL PEF1 ATG101 SLIT1 PRLH CD22 MEF2C RASEF NRAP PHGDH SSTR3 PSG6 ATN1 REG3A RALGAPA1 PCDH15 ANGPTL2 HNRNPA1 CYP19A1 DTL NTRK3 PRR7 TSKS ZBTB24 TMEM102 SLC8A2 OXT KIF17 PPP2R2B NTRK2 KIAA1549 PAFAH1B3 SRGN TMEFF1 ESCO1 MCRIP2 GGT5 IFNAR2 SLC22A7 RPL12 MAP3K9 PLPPR2 C2orf42 TFAP2E USP30 KCNA2 GGA1 PSMA5 PTPN23 TSPAN32 PRKAR2A LHX3 TRIM15 EPN3 FUT1 KCNH6 CDK5RAP2 CDK5R1 FZD9 LY6K SMCP SMYD5 ABCB8 SLAMF9 HTR4 CCND2 ALOX12B VPS4B LMNA TLR6 CENPQ ZBTB6 ADD1 FAM234A STAB2 RAP1GAP ZNF594 SARS2 TGFBR2 IMPG2 DNALI1 PLIN5 TFF3 MYO6 NMUR1 EFNA2 CUEDC2 CNTFR TAF10 ST7 ACY1 CPZ AKAP7 RBMX2 MAGEE1 MESP2 RAD23B KRT13 ZNF117 SYN1 PDLIM7 MAML3 B3GNT8 CLDND1 COX6B2 APH1B HIVEP3 TSPAN4 FOXH1 ZC3H3 ROBO2 KRT3 MLXIP SPOCD1 USP13 N4BP2L2 NRP1 SLC39A9 ZC4H2 CHGA PPID ITPRID1 GALM CCDC134 STRA6 FRS2 LZTS2 CIMAP1D MAB21L2 THOC1 SLC39A11 ST6GALNAC4 GABRA5 HDGFL3 SCAF8 SH3PXD2A WFDC9 IFRD1 ALOX5AP PRL IGL TMC4 BCAT2 ERMN MAGEC3 SOX8 INPPL1 P2RX6 MATN2 ZNF217 DNHD1 WDR54 NFRKB MPP1 CMA1 PADI1 MAPK1IP1L SAXO6 FAM168B PTPRCAP NOB1 BMP1 CDPF1 PSG1 RACK1 ZCCHC9 C3AR1 MEFV RDH16 MAMLD1 KCNJ10 RGS12 CLASRP VEGFD NHERF2 CPNE7 NXPH3 LETM1 PALB2 USHBP1 PDGFB RC3H2 CALHM6 RPL18 MYO5C KDM7A DEFA4 PRRT1 SMAP1 TPD52L2 SERPING1 GTF2I TOP2B CSNK1G3 CD302 DEFB118 CDKN2D KCNE5 DAB1 SCYL2 ARHGEF2 WRAP53 SP110 TRIM50 IL17F SPG21 EPHA1 DIO1 ITGB4 RNF130 C14orf93 PRDM10 DNAJC2 PDLIM1 PSG9 F13B SLC35A3 CEND1 IL17B UPK2 WNT10B C22orf15 NAT8 RIOK3 TRANK1 GTF2H4 WDR1 SART3 B3GNT6 STXBP1 RAPSN FFAR2 SIGLEC9 IGSF9 EPS15L1 PCGF2 DCDC2B DHRS2 APOL1 NPM2 RGS16 MAGEB3 SYNJ2 CYP3A7 GSPT1 MT1E PPP1CC OR10J1 MGP GJB5 ZDHHC24 SNAPC4 ZNF227 ATP6V1B2 KDM4A GPR63 SLC6A13 MARF1 METTL26 LIMA1 SRGAP1 WDCP GDAP2 H1-1 PDE4C DMPK PAPOLA TRPM1 VENTX NPR1 WDR89 THUMPD1 PTPRS MUC20 SEC22B LUZP4 PPP3R2 ZNF276 RRP8 PAGE5 SLC22A6 LRTM1 ZDHHC18 SPTB RRP9 ASXL2 SLC12A3 TULP4 LAG3 MLLT3 LTA ATAD2B TERF2 BPIFA3 ZBTB7B ELK3 NACC1 TLE6 PKM EIF1 SETD6 CENPK SENP5 MAP3K10 SHTN1 LRP5 MS4A6E CEACAM7 ABCA2 POU2F2 ZNF804A NAGA KRT25 CSGALNACT2 PRR3 APOBEC3F GPR108 TAPT1 CDC14A SDK2 PARP6 RNF123 AASDHPPT ZNF581 PDGFA ADAMTSL2 THSD4 MAGEL2 SGSM3 DNAJC4 DIRAS3 ZNF14 KCNS2 WNT9B SPTAN1 CHCHD7 WSCD2 CXXC4 MTPAP PPT2 INTS9 PSPN GPR22 CD34 UBE2J2 HROB CYFIP2 LMF2 MDFI CXCR5 GFRA4 TAGLN SLC25A22 PYY FZD7 COMP AMACR DCAKD SAMD13 ZNF562 LMAN2 S1PR2 ACKR5 EHBP1L1 MS4A4A MAMDC4 RREB1 MBL2 PTGER4 PABPC4 MRPL45 CCSAP DPH6 CACHD1 ROBO1 SLC34A3 MMP14 TXNRD2 PSMG1 CLEC4G STT3A SCARA3 IL36A CEP170 SLC25A24 DENND2B HS6ST3 CILK1 EVC MED22 ATP2B1 IFT81 CALY MAP3K1 ADCY9 CCL2 NMT2 HOXD13 ELAVL1 TNFAIP8 MUC8 VRK3 TSC1 MTNR1B ZSCAN32 COL2A1 CD6 SF3A3 CLCNKB MARK1 SH3BGR ZNF532 APC SLC30A9 SND1 GALNT7 OVOL1 P3H1 CYP4A11 CCDC38 NKX2-1 ADAM18 ZNF428 DNAJC12 SRPK1 TNP1 DICER1 ACTR6 PGM5 PHLDA1

Column: 41419_2023_5788_MOESM3_ESM.txt--Unnamed_297
Caption: on five independent GBM expression datasets for all the human TFs [33] (Supplementary Table **S2**)  Supplementary Table S2
Genes (434): DHTKD1 ZCCHC14 ADGRG1 PAG1 MACO1 APOBEC3C ZNF708 RPL5 RPA3 SPMIP5 TCIM SMO TAF1A ZNF287 STOM ADAMTS7 ANK1 FGF10 YBX1 MYH10 ZNF664 SNX18 PTBP3 PTGDR2 TPST1 PPP1R3E CA1 TEX38 SPTBN2 GARIN4 KRT85 FN1 SLC6A5 CYP1A2 ZNF227 BORCS6 UCHL5 FBXO33 ZXDC NHSL3 ATAD2 TRIM10 PDZD7 NPAT INPP5K TRAF4 ZSCAN2 RBM42 C9orf40 GFUS ERCC2 GAREM2 SNPH FGF6 TAF10 MCFD2 TMEM11 TERF1 CSTL1 MAML2 SLC35A1 GALNT10 CALR3 CHPT1 DCUN1D5 NEURL1 YIPF6 NDUFA5 SPRTN AMBN WIZ RECK ADGRE1 EXOC3L4 APOC4 CNOT8 GLRA3 IFNA7 S1PR4 RPL19 GAA KIF5A ZFP37 PRSS36 DEFA5 DHX34 CYP1A1 GRID2 MRGBP TIGD1 STXBP6 BBS10 ALS2CL HTR3A IL36G ALOX15 SLAIN2 UEVLD EFS SPRN ZKSCAN7 BCAP29 ERG28 AGR2 CDH23 DPPA5 IRGC NRL ADAM10 TMBIM6 PLEC C8orf74 MAFF B3GAT1 AGXT PPP1R9B USP10 CNRIP1 MTUS1 OR10H2 LYPD4 MT2A FSCN3 IQGAP1 STUM SOCS5 PPP4R4 FZD3 CCDC61 NUP54 DDX3Y SPOPL COL15A1 HAMP KCNQ2 PIGM TNNI3K IFFO1 CLDN1 PRM1 KDM4C ACP2 GTPBP2 TKTL1 LGALS9 JPT1 MFAP3 RAB6A OVOL2 LAMA3 MYOZ1 OSBPL1A SGSM1 ILKAP BMP3 NECTIN1 ZFAND6 CYP2C19 TMEM40 ZNF764 ZNF217 SCUBE1 TNP2 AGL CYP19A1 BCL2L2 KLHL20 ZRANB3 IRF2BP1 CACNG3 MAPRE3 CLASRP ANKRD17 RHOG SUOX INSL3 OSBPL7 CMTM6 NMI EFEMP2 BFSP2 RP9 MVD FNBP1 CPEB4 STMN4 AFDN CD79B MVP MSR1 UBE2D1 ODF1 HYAL2 SRRT ARRDC2 IPO13 ADGB MGAT1 MEST SLC6A8 CACNG6 TPI1 RETN MAPK8IP2 SCN10A OVGP1 TCTA PNMA8A TPP2 ETV7 MC2R SLX4IP PIK3C3 LAD1 PKNOX2 GNG4 MYCBP CYP4F8 CEP70 BLVRA TYK2 CDC14B CTPS2 RUBCN PROSER3 ADO GRM4 RNF19B MAP4K2 TM7SF2 HNRNPC HAUS5 TVP23B STAC3 STAM2 RNF6 PNPLA2 EIF2AK2 PPP6C NOD1 ZCCHC10 TRPM2 NFKBIZ RPLP2 SLC25A19 KLHL1 CD37 RPL15 EPG5 SMIM29 MBIP SLC8A1 DAO POLR2B APP NECTIN4 WDR43 KLHDC7B ZBTB7B CNGB3 CMA1 UPK3B BANF1 SLC34A1 PARP9 ZNF711 BAZ1A MRPL48 RSRP1 ATP8B4 RER1 MASP2 RGS12 ZPR1 EXOSC2 CDV3 ANKRD34A ZDHHC22 CD7 PCP4L1 SPMAP1 CPZ MKLN1 ITGB3 LY6D CD1B ZMIZ2 MRPL37 OR2J3 GPR21 DHX9 GRIK4 MAVS ITPRIP RPIA CELSR1 SLC36A1 VAMP2 TTYH2 UCN3 SMR3B KLK14 TBX1 CDC37L1 IFT172 TULP2 VPS4B FAIM2 OSBPL2 KCNV1 DEPDC1 ITIH1 DNAJC14 TENT5A BTLA FIBCD1 SSTR4 CSN2 ZNF282 DCAF11 CEBPD NGRN DLGAP1 C17orf75 CEACAM4 HNRNPH3 COL10A1 SLC46A3 FUT2 KRIT1 TULP3 CCNJ ZNF532 NUP93 FBLN1 ATF6B ZNF747 ENTPD5 ZNF398 DZIP3 GPRC5D ANGPTL7 SOX4 SYK MRNIP SDCBP PPP1R12C GIPR TNFRSF12A PRKAG1 GTF3C2 UROS MBD2 HMGA1 SOCS1 CIZ1 SEC31A GARIN6 RGS7 SIGLEC9 PIH1D1 MAPK8 MAST2 COPS8 COG2 TRIM3 TAB1 ARFGAP2 DBT ECE2 NMT1 PSMC4 CKLF PICK1 CYP26A1 ZNF473 HMBOX1 HELB ACHE HNF4G MGAT5 YTHDC2 ZNF555 VDR TRPC7 SLC6A7 LDAF1 ATP6V1B2 ACTL7B FIP1L1 DNAJC10 MRPS12 CEP72 PDIA2 LRRC20 WNT5B COX7A2 BMX ARMCX4 SPTBN5 TSPAN32 MUSK CCDC82 NMRK2 ICA1 RNF43 ZNF30 PAOX TBPL1 MNX1 TNFRSF13B HNF1B NCAPG PITX1 ZKSCAN2 NPHS2 MEP1A ABCC5 ETV2 LY6G5C GTF2A1 EHMT2 TCERG1L WNT10B PTPN4 FADD PIP5K1A MAP3K1 UBXN11 TPR RET NUMB ALPG PAK5

Column: 41419_2023_5788_MOESM3_ESM.txt--Unnamed_298
Caption: on five independent GBM expression datasets for all the human TFs [33] (Supplementary Table **S2**)  Supplementary Table S2
Genes (442): SLC66A3 LILRA4 SULT2B1 ZNF610 UBTF THBS2 GUSB TRPM8 C5orf46 CCL24 CTSW MSL1 PLS1 AACS PRDM12 COL10A1 HMX1 FBH1 TEF ZNF14 NALF2 PSMD4 ELP5 TIMM50 TGFB1 NTF3 ADGRB3 PDE2A SLC22A6 NXT2 MAFB BTG3 ADGRV1 STXBP1 BCR ABHD13 POU2F1 FUT7 UTF1 ICAM1 VEZF1 ADGRG1 MYH14 PPIL2 DAB2 ZNF395 LSM11 SUGCT FOXP1 PHLDB1 BTF3L4 CLDN17 BRF1 IZUMO2 TYROBP KDM2A MTAP KLK8 TP53I11 TFAP2B INPP5B ZNF678 BAIAP2 INHBC CASP3 TSKS FOXH1 GAS2L1 HFE FCER2 DAP IKBKG WNT5B TCTN2 RPS6KA1 GFI1B EMILIN1 LTBP4 FRY SRSF11 MAT1A AP3D1 UGT8 PAX1 GFRA4 SGPL1 KIF12 CCDC59 MAMLD1 DKK2 SMC3 SYVN1 PAGE1 LAMA3 AKAP6 GPR26 AMMECR1L CDH1 VARS1 RTTN ACVR1C TMSB10 SLC7A4 TGM6 CDV3 LRRC7 MPZL2 CCNF GPN3 DDX60L CDK5R1 RXFP3 UBAP2 AASDHPPT ANKRD49 RPS4X EPHA10 JADE3 TRMT1 CCP110 NEUROG3 RC3H1 BSPRY ESR2 POF1B TLL2 UBR7 PIEZO1 SCGB2A2 SLC16A3 STAC FNDC8 RIOK2 SCN4A ABHD4 LILRA3 ARAP1 SPDEF ZNF551 HYCC2 SCAMP1 PIK3IP1 OR51B2 YTHDF2 SHMT2 TMEM167B IFNA10 CCDC61 GYPB DOK4 SPDL1 PARS2 ARFIP1 TNP1 DNAH3 TMPRSS4 GPSM3 SNW1 DAG1 RHAG POMGNT1 BRD7 SETD2 HIF3A CDX2 LGSN DLG3 ALPP VARS2 SMARCA1 BCL2L1 STX18 KLHL23 VMA21 PSG9 STXBP2 CLP1 MRPS12 FAM171A1 AOC3 MUC15 ACYP2 EML3 LY6G6C P2RX1 DNAJC4 ESPN CLEC2B CRELD2 ISX VXN GDE1 PLAU MYO1F TMEM190 KCNAB2 ALDOA P3H1 LAMP1 HOXC12 MRPL23 YBX2 BLOC1S4 BLTP2 EXOC3L1 OR51I2 WDR33 COIL ZNF385A NDUFAF7 PTPN23 FSTL4 HDGFL3 LGALS9 GPR107 TNFRSF12A RAF1 FAM216A RASA3 DGKB CDKL5 RNF186 CFP OSBPL3 RARG ABHD8 MTSS1 WNT2 PLEKHO1 IL23A KRT31 MCUB FEM1B RUNX1T1 RXRB PTK7 TNIP2 MFSD12 WNT2B ZNF559 TSNAXIP1 PDE5A NPAP1 PIGT FYB1 SPSB3 ABCD3 SLC25A3 HJV NPL ADGRE2 SMIM8 AMHR2 FGG NUDC F2 CEP57 PGLYRP2 CYP27B1 DNPH1 HNRNPH3 PPT2 CA5B HOXB5 TOP3B ZNF598 RAD54L CD44 NUMBL PRX PLOD2 PHF1 CAMK1D RSF1 TRAPPC10 CYRIB UPK1A SFTPB RAB12 ZNF426 CIB4 KCNS2 STXBP6 PCDHB7 ZFX NIPAL3 CD101 NEK6 BRSK1 SOX5 MAPKAPK5 MRPL57 EPN3 MRPL48 MYH9 OPN1SW FUT3 ASTN1 INSL4 SEZ6L CEP192 IKBKB UROD ZPBP ITGA9 IL17C MC3R IL36RN POLR2L TAF5 KLK1 EDEM2 CD5 STT3A TP53TG5 PHYHIPL DNAI7 DST DROSHA SPTAN1 ZNF574 EDN2 XRCC4 SYP ACSF3 CSF2 RAB3IL1 SMPD1 LAMP2 FAM20B PRRG2 XRCC3 MYBPC3 CD79A ERAL1 GKN1 IL1R2 SSTR2 OR4D2 KRT71 GRIN1 KLHL1 ZNF428 SPATA46 ERN2 IDUA SSR2 PPP1R10 ASB11 IRGQ ZC3H12B LPCAT1 WNT8B SMARCE1 MAP2K5 M1AP LDHAL6B CHRNA4 LDLRAP1 ZPR1 MAP7D2 ATP6AP2 PCSK6 AGTRAP CBY2 CIROZ CD14 TNFRSF13B ARHGAP11A VCF2 SMTNL2 CCDC40 KRTAP8-1 UCP1 ZNF444 CKAP4 SDR39U1 NOG SLC6A5 IL13 CNGA4 PCF11 ZC3H14 RFXANK HNF4G DNAJC7 ZNF823 WDR74 RBSN NVL FAM53B COXFA4L3 ATP2B1 PGC GAPT ZNF16 RUNDC3A CHD5 GALR3 DNAJB4 RTL10 ATP9A PDPN MICB QRSL1 RAB3B DCAF11 SPTBN4 NR6A1 NGB CUL3 POU3F3 INO80B S100A3 RPS6KB1 SCN2A DNTT PARP1 GDF2 ANXA1 MEX3A ZNF93 DBH GTF2A1 USO1 BBS10 SIGLEC6 PRKD1 UBE2G2 MUSK SLC35C1 STX10 UNC93B1 SUSD5 TRMT61B KRT9 SNAP23 OLFM1 CASP8 KRT82 TMEM63C KLC1

Column: 41419_2023_5788_MOESM3_ESM.txt--Unnamed_299
Caption: on five independent GBM expression datasets for all the human TFs [33] (Supplementary Table **S2**)  Supplementary Table S2
Genes (437): IFT122 CXCL9 MTMR8 BRF1 PTBP3 NKD1 FLT3 PROZ RPS23 CLDN18 EMCN SHKBP1 MIA KIAA0232 ZNF713 RASL11B TFAP4 PSG4 LILRA1 CD151 TCAP CYP2A7 TECPR2 THEMIS CABIN1 RPGRIP1L ZMIZ1 EYA3 PRB3 LDLRAD4 CHRM4 FKTN ZGPAT TRPM3 MMP11 TCTN1 IFI16 CEACAM19 WRAP53 OR7E24 UPF1 ANKRD13D GTPBP4 CD163 SLC25A27 ZNF235 ITGA7 INTS1 LMAN2 GCDH MYO1B ZCCHC8 SP1 GABRA6 PEX2 RPN2 PLXNB1 USH1G TGFBR2 SAFB FGFRL1 NCF4 PCDHB1 HMGCL B3GNT4 MDGA1 VPS26A NEK1 ZNF765 MAP2K7 PRM1 SLC22A14 CDC25B MEF2B GEM RIC3 SYNJ1 PPP2R1A SPTLC1 MTCL3 TAOK2 ZMYM6 PPP1R9B OSBPL7 PRMT3 ILKAP ABCC8 RNF126 GIMAP6 GABRG1 MANEAL HOXD12 CDC37 BPIFA2 PTPN7 SPEM2 ZBTB32 ZNF426 IL3 ZNF785 MLN TEX10 UBAP2 SCYL3 NAMPT PTPRK CABP2 GAD2 HRH2 ADCY9 FAM181B TARBP1 UBR3 MUC2 MEFV CALD1 KIAA0513 ADARB2 TRIM27 PHKG2 RPS6 CDC42 CILK1 SH3BGRL2 FCER2 SBK1 CEBPE C17orf75 GYPA PDCD7 POLE2 SLC43A1 KLF9 SLC25A42 ATXN3 KCNT2 WNT6 MED24 PCDHB11 FUT6 GTF2A1 ZCCHC13 PCID2 DLGAP4 MINK1 PLAU MYO7B MLXIPL LDAH TBC1D25 GRIN2A WNT5B APOM PHACTR2 BTAF1 VIL1 KCNH6 SLC39A7 OSGIN2 ALOXE3 MMP15 TSGA13 ASPM GTF3C5 GARIN3 GSK3A TMPRSS2 FNDC3B MAPK15 CFLAR ZCCHC17 CCNG1 CFTR SLC68A1 SAG DHX29 CCDC120 PIAS1 PAX3 TMEM183A CHRNB2 SLC30A6 VPS13A PKLR ZNF711 ZNF16 ZNHIT2 PPM1D ADAT3 NFATC1 TMEM248 CDC42EP3 RWDD3 MYBPC3 TNR NTAQ1 ZFTRAF1 TMPO IRF4 ADIG ZNF34 PCDHB13 ALX3 POLR3E PRSS50 VCAM1 EIF2B4 GNL1 CABP5 OARD1 IDI1 IDS AGFG2 PSMB2 BCAN CYP4F8 SPATA46 RAB20 NLGN1 PITX3 THAP12 USP1 FAM184B RNF43 UBA7 COL17A1 ADAMDEC1 ZDHHC19 GLIPR1L1 BGN CCDC9 APEX1 DVL2 LENEP CER1 TAGLN3 NR1H2 GABBR1 CTAG2 ZC3H7B KANSL1 TERF2 SEMA3B ZNRF4 SACK1C MASP2 PPP2R5A CHIT1 SPDEF GRIK3 PUS3 ZNF182 GJA8 PRSS22 FERMT3 CXCR5 TNFAIP1 POLR3G AMN1 ZNF600 MCM8 HDAC11 C11orf68 PRSS33 NPPB PABPC4L ACADL MARVELD1 CETN3 KIF12 FAM163A UBL3 KLHL11 SAMD11 PPP1R8 ETV2 IFNB1 BICDL1 WNT1 PLAUR APOA2 ENY2 ZNF3 LHB CELA2B ACTL6B INHBC SNRPA1 STOM ANXA4 WNT7A SLC5A1 B3GAT3 ANXA2 GPAA1 PEX3 KAT7 ZNF420 CXCL12 PLCB4 ADRA1D TRO UTP20 CDH4 TNFSF14 PDIA2 CCN1 HECW1 EIF4EBP1 UPK1A VAMP8 DRD2 FAM178B PDCD1 GDAP1L1 EZR XIAP MADD RRN3 FANCE SPCS1 AP1M2 WNT10B LTA TMPRSS6 SPINK1 DCSTAMP SULT2B1 RIC1 ZNF827 ZNF280C CASP1 VEZF1 RNF144B PVALB NACA SCN5A BUB3 RPL3L CYTH4 SPATA4 SLC30A5 ZGRF1 SLC30A8 KDM6B PAX8 DCHS2 TMEM47 GLYAT S100A4 GADD45B PERM1 NSD1 UFL1 STK32A TBC1D22B NT5C1A NMRK2 PRPS2 CSF3 ANKRD50 SYT13 P2RX2 LRP12 QKI TLN1 ARHGAP30 PQBP1 NTN5 GPBP1L1 WFDC12 ID4 UBASH3A SDC1 MAPK8IP2 SLC26A11 ELAC1 DOCK8 GPR18 ZNF76 SENP1 FXYD3 RAB3IL1 MYH10 KIF18A SFXN2 MEX3C ZNF678 SASS6 MTMR7 LY9 TBC1D4 MKLN1 NEUROD4 NFIX MAP4K2 RFX1 ALAS2 PTGER2 EXD2 MYO10 GTF2E2 XPNPEP1 PGLYRP2 GLE1 DIO2 ZNHIT1 CD7 SLCO1B1 CUBN COL2A1 TMEM63A ZBTB12 BIRC6 TIMP2 SPHK2 FARSB RPS16 BLK ENDOD1 NSUN3 RHO ARHGAP19 PLEKHN1 TYMP ZNF700 NPAP1 DIMT1 NFAT5 PHOSPHO2 PATE2 VASP TBX4 ASF1A F10 RBMXL2 SNRNP27

Column: 41419_2023_5788_MOESM3_ESM.txt--Unnamed_300
Caption: on five independent GBM expression datasets for all the human TFs [33] (Supplementary Table **S2**)  Supplementary Table S2
Genes (431): TOR1A TBX6 MATK MLEC ST3GAL1 TTC3 TUBB1 TRIM11 COL6A1 HOXC13 MBNL1 SGSM2 RPGRIP1 FPGS PKLR NDNF WASF3 GNL3 EDN2 CCDC32 NRP2 FEM1C RBSN AUH CHST7 NRAP CEND1 MRPS12 PRKACG MIA3 G2E3 GPR162 OCRL KCNQ3 RHOT1 CMTM6 MAP3K5 ADGRL3 UTP6 RALY TAPBP CHRNA4 GABPB1 H6PD LIMD1 CCT7 SCNN1A EIF3F WDR4 MNAT1 ARHGAP24 GGA3 CCDC28A CHPF ZNF19 MED12 TBKBP1 RYBP IRGQ KCNK13 ZNF430 IRX5 STARD9 CRYBA4 TMEM95 ZBTB7B GABRA2 TMPRSS3 SAMD3 TP73 CD164 GNA15 MPL PTGS1 MUCL3 EHF SCMH1 SLCO1B3 S100A6 SRD5A2 RAB34 SLC25A42 RECQL5 PDE6D MMP19 FERD3L LYPLA2 ADAM11 MAPKAPK3 SEMA3F HOXA11 LRRC8A HOXB1 ZBTB45 MKRN3 TDP2 ALG2 NUP62 HAS2 SEMA5A COL11A2 PIGC DEFA4 CYP3A7 CERS2 ZNF708 PNPLA2 PRRX1 NUP133 ARHGAP26 VPREB3 PDE4A SPEN CHRND ARVCF S100G PAGE4 UPK3A PCGF1 CUL3 TRPV1 MRFAP1 GNAT2 KIF1A NARF RAP2B DEFB1 CEP250 CYP27C1 CDC25A SLC43A3 CAMKK2 BTG4 FAM174B DRC4 CRACDL DUOXA2 LYPD3 LRFN1 HKDC1 PHYHIP TAF11 NAB1 VSX1 FARSB XCR1 DNAH3 MAPK14 AHDC1 GTF3C2 SYNGR1 EIF3J ZNF248 ZNF711 CACNA1B MINDY3 OR7A5 MINPP1 SGO2 SLC6A4 BCORL1 MMP13 HPS1 TRPC1 LCE1E RPRML ADRA1A PPP1R11 C19orf47 HAPLN2 ANKHD1 FANCI PSENEN HMGN1 BAZ2A FOXA2 CCSER2 SEC24D CNOT12 MOGS SNAP25 RPL3L SPAST PTPRC NGF TNS4 CDX1 PLEK DYNLT1 CTRC HAAO DCAF7 WNT5B PATZ1 SERPINB10 ACSM1 MATN1 SERTAD1 DENND5B MAN1B1 CALD1 NRTN NOL3 GTPBP1 LMAN1L GTF3C4 ALDOB CLDN17 RSPRY1 ATOH8 TSC2 CXCR6 SCYL2 COL8A2 RHPN1 APOA4 RAI1 APOA1 SCAF4 ZNF236 KCTD20 GPALPP1 UBR7 BPTF TRPV6 AEN LGR5 UROC1 ILF2 ORC5 CHRNA2 KRT6B CES2 PANK1 STOM NDUFA9 PPP1R12B IFNG DRC12 CYP21A2 SWAP70 ZNF224 MFNG HAMP RRP1 SLCO2B1 DDX3X GLT8D1 HES5 ZNF85 EZR SFN ALDH3A1 GBGT1 KLHL27 EPB41L4A WBP11 PML WNT8B TSNAX GAL3ST1 CELF3 UROD CRH PPP1R9B SERBP1 RHAG MICU3 ZNF823 OTUB1 PPWD1 PM20D1 ARHGEF2 PSMB1 LEMD3 FXYD3 GRIK4 ABHD17C ZFYVE9 WFDC2 BCAR1 TRIM10 LYN BTNL3 RFT1 RAC3 B4GALT5 SERPING1 CLDN9 ROS1 SMOC1 FANCL RRM2 TNNI2 SQLE DRD2 RFLNA TAF8 COL19A1 KLHL31 POLD1 CUEDC2 WWC3 RPAIN GEMIN4 BHMT DNAJC10 DNAJC3 STARD7 ANTXR1 UBE3B CHTOP CNR2 FBXO38 IVD GPATCH3 VIPR2 MAP4K2 TSNARE1 RFPL2 TRAPPC6A CENPK COL6A3 SUN3 PRDM10 BEGAIN MIA2 KCNQ2 BTF3 TMEM220 RAX H1-1 APOC3 CHMP1A UBR4 RXFP1 ARHGAP29 B3GLCT DCBLD2 PEX12 HFE ATP6V0E1 GTSF1L APOE TAF1A NFRKB SKP2 RTL8C CNGA3 MSL1 CHORDC1 TNP1 PKMYT1 ZFPL1 INKA2 ILK DENR RNF207 MID1IP1 ATP4A GFRA4 SULT4A1 SQSTM1 SMIM43 PARVG BPNT2 NAP1L1 ART1 DEDD2 PDE4C LAPTM4B PGCKA1 OR10C1 RAF1 DPP6 ALG5 DHX34 PPP6R3 MAP3K8 KIF12 ANKRD12 CCDC126 RAD1 GABRE KRT81 MBNL3 C1QB NID1 H2AC15 FAM221B TIAL1 TNFRSF4 TSN REG1B CXCR5 P2RX2 POM121L2 PGLS SERPINH1 MSN ZNHIT3 WSB1 EML2 P3H2 AKAP9 SSTR2 CHRM4 GLS MYH4 CALY NEK1 LMNB1 GAS2L2 MC1R NECTIN1 BEND6 KCNV2 C22orf15 P2RX6 TACR1 THAP2 ZNF317 BBS9 GNPTAB AKAP7 CDK13 RBM47 VPS16 CNNM1 IP6K1 HSD3B1

Column: 41419_2023_5788_MOESM3_ESM.txt--Unnamed_301
Caption: on five independent GBM expression datasets for all the human TFs [33] (Supplementary Table **S2**)  Supplementary Table S2
Genes (429): NECAP2 TNFRSF10C SEC24C HAS1 PLTP EIF4EBP2 FOXN2 AQP7 DNAJB12 DBN1 FAM241A GNAT3 HADHA CD200R1 ZNF518A CEP68 CD40LG SIRT7 PAAF1 CDK15 VAC14 ELK1 MYDGF KIDINS220 GUCA1B ZNF577 CD4 NSMCE4A TRRAP TNFRSF10D HDAC1 MMP26 CNOT12 BTBD7 MELTF MUC13 AMMECR1 UBL7 LRRC75B ELP3 SGCB CFAP46 VPS52 INSL5 CTRB2 TNFSF11 PLEKHM1 RMDN1 GRK2 LKAAEAR1 TPRKB CNR1 LRRC4B PLIN4 SPATA46 SOX2 AMMECR1L SMURF2 EEF1AKMT3 GGT5 SPPL2B VCF2 TUB PLAAT2 DDB2 BUB1 GPR27 PHF6 SLC23A3 ADAP2 MOCS2 CNNM3 PLCH2 ADPRHL1 REV3L NKAIN1 RGS7 UCN3 MLNR GNA13 GABRA5 SLC2A5 NCAM1 FMO4 GRIN1 LHCGR TMPRSS4 SERPINF2 NYX TRABD TRADD PPP4R2 PSG3 CTSA ARHGEF4 CFP ZBP1 CCNL1 PRPH2 R3HDM4 C4BPB DUSP23 PAEP MRPL42 HMGN4 PML SHPK PIWIL2 MPZL1 TACR2 DAZL HIGD2A UBE2I BTAF1 DDX27 AZI2 C17orf100 KRT74 TNP1 DNALI1 DEFA5 ZMIZ2 ARSJ PLA2G7 ARID3A MTNR1B NCDN PDIA2 PGLYRP3 ARFGEF3 GNPTAB RBSN SMCR8 H4C11 PTP4A2 FNBP4 CCL24 ZNF75D OSMR HSPA12A TSC22D3 SYNJ1 NF1 APBA1 ESRRB TAF2 ANO9 FAM89B TOMM70 RFPL2 FANCG RPL3L SRP54 NOS2 FOXL1 CYP1A1 CACNB3 RIMS3 MS4A6A KLRC4 SDC1 UBE2M PEA15 WDTC1 WNT7A MIB1 NABP1 ATP2B1 WDR48 TULP1 ARHGAP18 SNCA FZD5 IFRD2 GHRH SEC24D LYAR CARD10 BAZ2A BLZF1 SOX13 TOX3 USP51 GPANK1 NCAPG ARK2C MIP EAF1 RFC3 TRIML1 JAKMIP2 PPP4R3B TCF7L1 NPAS2 CLEC3A SCNN1A BLOC1S1 NTF3 PTPRCAP PRDM6 ILRUN MAB21L2 DAPP1 CCS WNT8B RNF213 SOCS1 EIF3H ZNF22 P2RX4 LRTM1 HTRA1 GRIN3B PDHA2 ARHGAP32 TGFB1 CLDN12 SERPINA12 SIRPB2 NAP1L2 LBX1 PLA2G2E ZNF646 DNAJC5G MOB1A HSD17B14 PARP11 TBC1D31 LTK GBA3 CYP4F2 CTDSP1 NGB DUOXA1 POP5 FGF18 STX16 IQCF6 SERPINB10 CLDN19 NNMT LDB3 PLA2G6 TSACC DAGLB KLHL42 C1QC ENY2 GADD45A CEP97 ITGA2B ATP6V0C RIMKLB CHRNA2 NR6A1 LY6D ITPR3 EXOC7 GABRQ PPME1 PRPF31 ITGB2 TMEM207 AMOTL2 COL6A1 ETF1 ZNF445 WNT1 EPHA2 RPL14 ZBTB7B TSPAN4 CAND1 CHI3L1 MKRN1 CNGA4 SLC6A17 MAP3K13 UCN2 ZNF133 THRAP3 HPSE2 PPP1CA CWC25 PACRG CCDC88B RHD KBTBD6 TINCR EPS15 RSPRY1 TMED9 TASP1 S100A10 CLEC1B GTF2F2 IQCC SPX AGPAT2 LDB1 CCND3 EPN3 SSX3 SARDH SPMAP2 TRIM67 LGALS3BP ERLIN1 INPP5A NOS1 GIP GAST STK17A RBM10 MRM3 BTNL3 MRPL46 MAP2K7 PPP6R3 PTPRC SLC18B1 IPO13 MC1R PGLYRP4 ZNF678 NCR1 CLIC5 GNG3 MED22 SLC30A5 FANCM CRNN NR2C2 MSMB DUSP26 HPS5 ZNF397 SPAG11A CLIC1 NOXA1 HNRNPUL1 RBP3 NRXN1 TCL1A LILRA5 PPFIA1 ZAP70 DHDH FGFBP2 IPO4 PLA2G2D XYLB C2CD5 RNF122 FXYD2 CACNG5 CDH15 TAL1 EPCIP ZNF93 ALDOB BMPR2 SF3A2 MMP16 DOCK6 ALOX5 TMEM39A SMYD1 TCAP CRLF2 LAT2 CLMB ZNF182 GATA2 CALCR TSN HSD17B2 MSR1 SHMT2 PAPPA2 LCP2 CHRNG ASB11 ZFAND6 HHIPL2 CYP2A6 RAD21 CARD6 OR10J1 LEMD3 LAMP1 ACTR6 SMCHD1 RUVBL1 LARP7 CACNG8 CHERP CRYBB2 ASB13 TEX13B PPP5C PRR14 TECTA TFEC NMI MGAT3 PCYT1B CDK8 KRAS RBM5 TYMP TBX1 YPEL1 CLDN4 PCGF3 IL24 ZNF169 AGL CARD16 SLC30A10 PSMC3IP ACD RBAK TEX11 NF2 VIPR2 PPP1CB NLRP1 DCDC2B

Column: 41419_2023_5788_MOESM3_ESM.txt--Unnamed_302
Caption: on five independent GBM expression datasets for all the human TFs [33] (Supplementary Table **S2**)  Supplementary Table S2
Genes (432): NHERF4 B4GALNT3 TEX101 QTGAL LDLRAD4 PTPRA ELANE HCFC1 TMC4 CRYBB1 H1-7 DROSHA FXR2 CDC42BPB ACADSB NSG2 RP2 S100A13 FRMPD1 ADRA1D NVL PUM2 HNRNPUL1 TM4SF5 FANCI TAF10 MATR3 ACTL6A SLC15A4 ERI3 FAM111A TNFRSF14 SPATA2 IGF1R TRIM67 OSGEPL1 SOX1 RNF26 CRYAA EEA1 WDR1 RNF135 EVC CASP6 GFOD2 NT5C FLT3 NUP133 ALYREF PHLPP2 LTBP2 DCLK2 TAL1 ARHGAP23 SH3BGRL AMH ABCB5 TPD52L2 PCSK1N MAML2 CYP27C1 CXCR5 CEL RUNDC3A ASH1L JAG2 SST ATP6V1G2 ZDHHC19 SLC8A1 NCOR2 PSORS1C2 RSL24D1 TMEM165 IL36R PSG5 SOCS5 ZNF605 LTBP3 PBLD GAS2L2 SERBP1 ACTRT2 RIN1 NDC1 SPCS3 CUL4A GZF1 SAXO1 PTPN6 F13A1 KLK4 NPEPL1 RAI1 PLPBP ALDOB HTR6 SSTR5 MPPED1 MAGEC3 BLM SHANK3 NAGK FLOT2 PAPOLB SERPINE1 UBE3D ESRRG ACTA2 IRF5 APOA4 REG1A TRPV1 NUTM1 TCF7L1 HRG EXO5 RIMS2 FAM3B CST6 PSENEN ABHD6 C2 TRPV4 ENAH TACSTD2 FAM133A ZNF202 WT1 CHAD SLC12A9 SSX2IP SCARA5 UTP3 GNRH2 NRP1 PODXL2 LRP6 COPS9 CDK5R1 RIMS3 YIF1B IL6ST PRPS2 CYP2A7 TNC KAT2B MATN4 EGR4 CDH6 MCM3AP ZNF221 ERCC6 SLC5A2 NRAP PPP1R12A NDE1 EIF3M AKAP8L TRMT61A UBXN2A ADCYAP1 SP140L C11orf16 PSG11 MAS1L SERPIND1 MPL GRIN2D ACAA1 DCT LRSAM1 AVPR1B S100A11 ZBTB7B WNT3 RAB5A TRIT1 HCRTR1 LRRC27 CDH11 EGFLAM HIP1R GATA3 KCNK4 HAS3 FEM1C DDOST IL4 PSG9 MMP11 TRMT2A AIP UPF3B GP9 FANCM SFRP4 HAPLN3 DOCK9 PSMD4 SLC28A3 PTBP1 ITGB6 TNNT3 MAP3K9 CLEC11A CD84 HMG20A COLQ CDCA7 METTL13 SLC50A1 SQOR CLPB CLEC4M HK2 CIB3 SMC3 DOP1A SNX22 WNT10B DEFA6 TMEM33 HIVEP1 NPM2 GPA33 GJB5 FTCD SLC1A7 TSC22D2 PUS7L PSD4 H1-10 POU3F4 TEKTL1 CLDN7 TWIST1 NAA40 AQR RBMY1E SOX8 TICRR NSD3 FKBP8 CUEDC2 CTIF TRAFD1 BCR ARHGAP29 ZBTB41 PI4K2B TIMM8A CLIC4 STXBP5 DDX11 CHRND PPP3CB DRD2 FTL CYTH4 PLEC PRPF40A IFRD2 PDE4A DAO WDR62 SRFBP1 MESP2 TNNI3 SFTPB GTPBP2 SSNA1 ANPEP PNLIPRP1 GLUD1 CSF1 STX6 TRIM31 TSPYL1 ORC2 CALCR SIGLEC7 APC2 ZEB2 PLEKHG3 PSEN1 CHRNE PASK ALX4 C2orf68 INSL6 RUNX2 TUBB RASGRP4 MYO1F MAU2 ABCA1 ZNF771 FHL1 GPHN SLC26A6 MYO1E WNT6 MROH2B BRMS1L ZNF41 ZNF184 TNS4 KSR1 BAZ2A TMPRSS6 CSNK1E DEGS1 CHID1 OR2S2 TEX13A MYRIP SULT2A1 CABP2 AMHR2 PLIN2 THAP9 GOT1 APOBEC3G TEF GRB10 NALF1 ZNF667 TRO ST6GALNAC3 ATG9A FAM78A SCAPER NUP214 ACTR6 CSDE1 MBD4 TRPC3 CD37 POGLUT1 NSUN7 CHRNA3 DUSP7 MMAA SLC6A7 SNAP91 FERRY3 SEMA4C NAT10 KLHL42 CCT7 RTRAF MGAT3 KHDRBS1 CBY2 CYFIP1 GADD45A ATPAF2 MDGA1 MARVELD1 GLI2 GP1BB UBE2G2 KLHDC7B TIGD7 TAF5 SCGB2A1 EDC4 NTRK3 CNGB1 UCP3 BPIFB4 GNB2 TSSK2 REC8 PIK3R2 PPIB PPM1E OPRM1 RAD54L2 SYNM BNIPL ATP10A DPP10 ARHGDIG EVPL ZNF416 RHBG CRP BCAM CARMIL3 LARP1 PRPF18 LLGL1 ARSA BCL2 MSH2 TASOR2 SLC4A2 EPM2AIP1 SLURP1 DR1 MAP2K7 CMA1 ATP1B3 GTF2H1 MUC2 BMP3 FAT3 NEK9 KCNH6 RGS4 IL17RB CALML5 ZNF77 TRNAU1AP RFX2 CXCR2 ACP4 PDLIM1 CRELD1 MINK1 RTKN2 C22orf15 PIEZO1 NPHS2 TP53TG5 PLAAT4 GP2 TNK1 PVALB GAGE1
